Paper: PMC9986671 (part 7 of 57)
Source: Rummagene, which extracts columns of genes from supplementary tables. Genes are given as human symbols even where the study used another organism, and not in the table's order.

Column: 41598_2023_30892_MOESM3_ESM.xlsx-GSE5281-Unnamed_262
Caption: infection (Fig. 1a and Supplementary 1). Pathway Analysis of upregulated genes showed AGE-RAGE and p5**3**  Supplementary Information 3
Genes (41): ADAM17 AIMP1 ANLN ATP5PF BTG3 CACNA1G CAND2 CARD10 CD2BP2 CTTNBP2NL DAPP1 EEF1D ELK1 ELL2 GPRIN3 MBNL1 MRPS22 MRPS5 MYO9B NECAP1 NUDCD3 NUDT5 NUP85 PLAA PPA1 PRICKLE2 RBM25 RREB1 SLC30A6 TCF3 TIMM44 TMED10 TMEM209 TNFRSF13C TRA2B TTI2 TUBB TUG1 VCP WASHC4 ZNF839

Column: 41598_2023_30892_MOESM3_ESM.xlsx-GSE5281-Unnamed_263
Caption: infection (Fig. 1a and Supplementary 1). Pathway Analysis of upregulated genes showed AGE-RAGE and p5**3**  Supplementary Information 3
Genes (44): ACTR1A AP2A2 AP2B1 AP4B1 APRT ARHGEF26 ATF7IP ATP6V1C1 CCDC148 COX20 CREB1 CYB5D1 DDX49 EHD1 EIF3K GFOD2 MRPS23 NDUFAF5 NME4 NUP88 ODAD3 PAK1 PDIA6 PPIG PPP1R3E RAP2B RPP14 RRAGC RRP9 RSRC2 RTN4 SETD5 SHQ1 SLC1A4 SMG9 SMIM7 ST3GAL2 STAG1 TAS1R1 TMEM245 ULK2 WDR74 WNT5B ZGPAT

Column: 41598_2023_30892_MOESM3_ESM.xlsx-GSE5281-Unnamed_264
Caption: infection (Fig. 1a and Supplementary 1). Pathway Analysis of upregulated genes showed AGE-RAGE and p5**3**  Supplementary Information 3
Genes (40): ANP32E ARB2A ASH2L ASXL2 CACNA1D CACYBP CANX CNST CRELD2 CTSA DDX46 DHRS7B GALNT6 HIGD1A HNRNPK HUS1 IFT46 IKZF5 KLHL42 MTHFR MYL12A NDUFAF3 NLE1 PHF20 PHTF2 PLD3 PLK4 PPP3CB PREB PRPF4 PSMD10 PTPRF RCN2 SDHA SHPK SLC1A1 SORBS1 TBC1D23 TIMM8B TMEM230

Column: 41598_2023_30892_MOESM3_ESM.xlsx-GSE5281-Unnamed_265
Caption: infection (Fig. 1a and Supplementary 1). Pathway Analysis of upregulated genes showed AGE-RAGE and p5**3**  Supplementary Information 3
Genes (44): ACACB AHI1 APOC1 ARHGEF1 BTF3 CAMTA1 CCNB1 CDC20 CHD6 DOK3 FAM76A GRK6 HNRNPD KIZ LARP1B MAP1LC3B MED13L MIS18A NDUFAF1 NDUFAF3 NME1 PLAA PUS7L RALA RBM39 RMDN3 SCN8A SCRIB SERTAD2 SETD6 SLC1A2 SMG8 TAGLN2 TBC1D5 TFB2M TFG TGOLN2 TIMM8A TMED10 TMX3 TNFAIP3 TSG101 TTC13 XRN2

Column: 41598_2023_30892_MOESM3_ESM.xlsx-GSE5281-Unnamed_266
Caption: infection (Fig. 1a and Supplementary 1). Pathway Analysis of upregulated genes showed AGE-RAGE and p5**3**  Supplementary Information 3
Genes (44): ANLN BNIP3 CACNA1C CACNA1E CALM3 CARS2 CD59 CEP57 CMSS1 CTTNBP2NL DGUOK DIABLO ELL2 EPB41 HNRNPUL1 KNSTRN LAP3 MAD2L1BP MAP1LC3B MORC2 MTR NFX1 NOL11 PCM1 PEX13 PEX6 PPIH PSMD11 PTMA RAMP2 RHPN1 RPS15 RRM1 SFSWAP SMG5 TBL1XR1 TNFAIP1 TRIM35 TSLIG3A UBC UBE2S VDAC3 WDR41 ZSCAN31

Column: 41598_2023_30892_MOESM3_ESM.xlsx-GSE5281-Unnamed_267
Caption: infection (Fig. 1a and Supplementary 1). Pathway Analysis of upregulated genes showed AGE-RAGE and p5**3**  Supplementary Information 3
Genes (42): AKAP10 ALDH6A1 APRT APTX CAMTA1 CAT COX14 DEGS1 DENND1B DNAAF10 EIF3D FASTKD5 FLYWCH1 GPAM GTPBP3 HEATR6 INTS6 NDUFB10 NFATC2 NOL12 PCM1 PDS5B PIK3R4 PITPNC1 PNN PPIG SATB2 SLC3A2 SMG9 TAF10 TAF4 TMEM242 TMX1 TP53 TUT7 UBA6 UBE2B UBL5 WDFY2 YY1AP1 ZNF559-ZNF177 ZNHIT2

Column: 41598_2023_30892_MOESM3_ESM.xlsx-GSE5281-Unnamed_268
Caption: infection (Fig. 1a and Supplementary 1). Pathway Analysis of upregulated genes showed AGE-RAGE and p5**3**  Supplementary Information 3
Genes (44): ACTR3B ARHGEF26 ASH2L CALR CD55 COMMD3-BMI1 COX14 COX18 CRY2 DAPP1 DHX9 DPY19L4 DYNC2I1 ERMARD EZR HERC1 IBA57 ID2 KLHL28 MORC2 MRPS17 MRPS33 NDRG1 PABPC1 PDCD10 PPP3CC RAF1 RARS1 RASGRP3 RB1 RELCH RO60 SEL1L SETD5 SLC16A10 SNTA1 SSRP1 TNRC6A TOX4 TSNARE1 UBA1 WARS2 XK YWHAQ

Column: 41598_2023_30892_MOESM3_ESM.xlsx-GSE5281-Unnamed_269
Caption: infection (Fig. 1a and Supplementary 1). Pathway Analysis of upregulated genes showed AGE-RAGE and p5**3**  Supplementary Information 3
Genes (42): ACACA ARVCF CALM1 CAND1 COX20 CSRNP1 DHX34 DOT1L EAPP EEF1E1 ERMARD GAK GSPT1 KCNV1 KLHL22 KLHL7 MKKS MTG2 NDUFAF5 NDUFV3 NFATC1 PHF2 POLE4 PPIB PSEN1 REV3L RPL29 RPL3 RPS19 RSPH3 RTF1 RTN3 SETD5 SLC35B4 STX1A TOR1AIP2 TRIP13 UBE2F WDR45 XPO7 ZCCHC9 ZSCAN32

Column: 41598_2023_30892_MOESM3_ESM.xlsx-GSE5281-Unnamed_270
Caption: infection (Fig. 1a and Supplementary 1). Pathway Analysis of upregulated genes showed AGE-RAGE and p5**3**  Supplementary Information 3
Genes (41): AP2B1 ATG4D BTF3L4 BTG1 CCNG2 CCS COX7B CRYBA2 DCUN1D5 DENR DOLK DPH3 EHD1 FBXL2 GALC HNRNPU HTRA2 ITM2B KIF9 MARK3 NDRG3 NUP160 ORMDL2 OSGEP PPID RTN4 SDF4 SETD2 SPC24 SUN1 TGS1 TNFAIP3 TOR1AIP1 TP53RK TPI1 TTBK2 UBE2I UMPS VPS25 WDR35 WDR91

Column: 41598_2023_30892_MOESM3_ESM.xlsx-GSE5281-Unnamed_271
Caption: infection (Fig. 1a and Supplementary 1). Pathway Analysis of upregulated genes showed AGE-RAGE and p5**3**  Supplementary Information 3
Genes (43): ADAR ASF1A AUTS2 BRMS1L BTG1 CCT7 CYLD DCAF8 DHX38 EXOC3 FITM2 FUT8 GPD1L INTS6 MRPS15 MYCBP2 NDUFB10 NME1-NME2 OTUD5 PDHA1 PLEC PLEKHA7 PLEKHB2 PTMA RAC1 RAP2B RBM14 RTN4 SEC62 SETD3 SGSM2 TBC1D19 TGIF2 TGOLN2 TIMM44 TIMM50 TOR1AIP1 TRAM1 TRDMT1 VPS35 YARS1 ZMPSTE24 ZNRD2

Column: 41598_2023_30892_MOESM3_ESM.xlsx-GSE5281-Unnamed_272
Caption: infection (Fig. 1a and Supplementary 1). Pathway Analysis of upregulated genes showed AGE-RAGE and p5**3**  Supplementary Information 3
Genes (42): AGPAT1 ARHGEF28 ATP5F1B CALR CANX CBX5 CLIC4 CRYBA4 CTSD DCUN1D2 DENND1A DLC1 EIF4A3 ENO1 ETV5 HIBADH KIF3B KIFC3 KLHL24 MBTD1 MRPS35 NARF OTUD3 RAD1 RNASEH1 SDCBP SDF2 SETD3 SIKE1 SMG9 SNTG2 SPA17 SURF6 TBP TIMM44 TIMM8B TSG101 TSLIG3B TTC27 VCPIP1 VTA1 ZNF398

Column: 41598_2023_30892_MOESM3_ESM.xlsx-GSE5281-Unnamed_273
Caption: infection (Fig. 1a and Supplementary 1). Pathway Analysis of upregulated genes showed AGE-RAGE and p5**3**  Supplementary Information 3
Genes (43): AASDHPPT ADD1 AP4B1 ASH2L ATP6AP1 BBS4 CABIN1 CNTLN COX14 DAZAP1 DCAF5 DENND1A DENND4A DENND4C EXOSC5 FAS GAS6 GRK6 HNRNPLL IGF2R KRAS MAD2L1 MAN2A2 MNT MRPS14 NCOR1 NDUFA11 NUP214 OXLD1 PLGRKT PSEN2 PSME3IP1 RCOR3 RTL8C SEC14L1 SEC63 TMEM245 TTC13 TXNDC12 UFC1 WIPF2 ZHX2 ZNF391

Column: 41598_2023_30892_MOESM3_ESM.xlsx-GSE5281-Unnamed_274
Caption: infection (Fig. 1a and Supplementary 1). Pathway Analysis of upregulated genes showed AGE-RAGE and p5**3**  Supplementary Information 3
Genes (43): ARPC1B ASB3 CARS1 CCT7 COA8 COX14 COX15 COX8A DCAF6 DHX33 FAM32A GART GNB2 GRK4 HEATR5A IMP3 JARID2 LPL MAP3K3 MAPDA MBNL2 MYL12A NASP NCBP1 NCOA4 NDUFV1 PAK1IP1 PLEC POGK PTPRS RHBDD2 RRP1 RTF2 RXRA SLC52A3 SMG5 TJP2 TXNDC15 UBC UBE2F USPL1 WDR70 YY1AP1

Column: 41598_2023_30892_MOESM3_ESM.xlsx-GSE5281-Unnamed_275
Caption: infection (Fig. 1a and Supplementary 1). Pathway Analysis of upregulated genes showed AGE-RAGE and p5**3**  Supplementary Information 3
Genes (41): ACTB AKR1A1 ARHGEF1 ARMC9 ATP5F1D AUTS2 COX10 DCAKD DHX34 DIABLO DPAGT1 EFNA5 EXOSC2 GSDME HNRNPU KLHL21 KLHL24 MAN1A2 MBTPS2 MGAT3 MORC2 MRPS11 MRPS28 MTF2 MYL12B NIBAN1 NUB1 PDLIM5 PRDX1 SORT1 SYT5 TTC19 UBE2S UBL3 USPL1 UVSSA VSIG10 WDR37 XRCC4 YARS1 ZSCAN9

Column: 41598_2023_30892_MOESM3_ESM.xlsx-GSE5281-Unnamed_276
Caption: infection (Fig. 1a and Supplementary 1). Pathway Analysis of upregulated genes showed AGE-RAGE and p5**3**  Supplementary Information 3
Genes (43): AASDHPPT ADD1 ALCAM ANO6 CAV1 CCDC126 CIC DBR1 DDX1 DHX36 DTX4 EAF1 FDPS GALNT18 GDI2 GET4 GLRX5 HERC4 IGF2R LARS1 LAYN MARK3 MCUR1 METTL21A MIMS2 MRPS12 MRPS18C MRPS27 MTG2 NUP155 ORMDL1 PABPC1 PLK4 RAE1 RAN SMC6 SPPL2A TTC14 TTC17 UBE2H UBE2T WDR74 ZNF706

Column: 41598_2023_30892_MOESM3_ESM.xlsx-GSE5281-Unnamed_277
Caption: infection (Fig. 1a and Supplementary 1). Pathway Analysis of upregulated genes showed AGE-RAGE and p5**3**  Supplementary Information 3
Genes (43): AZIN1 CBS CCT5 COMMD1 DENND4A DEPDC5 DNAI4 EPC1 ERMP1 EXOC8 GPATCH8 GSE1 HTRA2 IFT27 INHBB JUND KAT2B KTI12 MRPS22 MRTFA NAA40 NARF NAT10 NIF3L1 NPDC1 OTUD7B PAK1IP1 PCBP1 PCBP2 PHF12 RBM38 RGS5 RRP15 SKIC3 STK17A SYT5 TMEM260 UBE2H UBE2I VPS29 WARS2 ZFP36L2 ZMIZ2

Column: 41598_2023_30892_MOESM3_ESM.xlsx-GSE5281-Unnamed_278
Caption: infection (Fig. 1a and Supplementary 1). Pathway Analysis of upregulated genes showed AGE-RAGE and p5**3**  Supplementary Information 3
Genes (42): ASH1L ATP6V1E1 CAD CCDC124 CCND1 CCNG2 CCT4 COQ10B CWC27 DDX50 DENND4A ERCC3 EXOC6 FAHD1 GART GCLC HLTF MRPS23 NFATC3 NPM1 NUP93 PDHA1 PEBP1 PHF12 PLD3 PPP1R7 PRKCSH RPL3 RRAGA RRP9 SLU7 SNX9 SREBF2 STMN1 SYNCRIP SYT3 TCF3 TMEM205 TMEM231 TMEM242 TSLIG1 UBAC2

Column: 41598_2023_30892_MOESM3_ESM.xlsx-GSE5281-Unnamed_279
Caption: infection (Fig. 1a and Supplementary 1). Pathway Analysis of upregulated genes showed AGE-RAGE and p5**3**  Supplementary Information 3
Genes (43): AATF ACTR1B AHI1 ARMC1 CACYBP CAMSAP2 CBX3 CCNG1 COL5A1 CRTAM DCAF7 DHX37 DNAL4 DYNC1I2 ERI3 ETV5 GAD1 IRAK4 KIF5B KIF9 KIFC2 KLHL28 MAD2L1BP MKNK2 N4BP1 NAMPT NCOR2 NUP155 PABIR1 PDE12 PHF12 PLCB2 POLE3 SGMS1 SUZ12 TAF13 TMEM242 TNFAIP3 TTF1 USP1 WASL ZBTB9 ZFPL1

Column: 41598_2023_30892_MOESM3_ESM.xlsx-GSE5281-Unnamed_280
Caption: infection (Fig. 1a and Supplementary 1). Pathway Analysis of upregulated genes showed AGE-RAGE and p5**3**  Supplementary Information 3
Genes (43): ADAR AKAP11 APPBP2 ASAH1 ATP6V0A1 BNIP2 CARF CKB CMIP CNST CYP1B1 DENND4A DNAJC11 FAM3C GAD2 GPATCH8 HMGA2 KAT2B KLHL28 MRPS33 MTF2 NASP NEU1 NME1-NME2 NPLOC4 PEPD PHTF2 PJA2 RANBP1 RAP2B RPS27 SDCBP SH3RF1 SLIRP SPA17 SPC24 SSH3 SURF6 SYP TAF10 WDR24 WDR81 ZW10

Column: 41598_2023_30892_MOESM3_ESM.xlsx-GSE5281-Unnamed_281
Caption: infection (Fig. 1a and Supplementary 1). Pathway Analysis of upregulated genes showed AGE-RAGE and p5**3**  Supplementary Information 3
Genes (43): ACTG1 AEBP2 ARID2 CDKN2D CNTN1 CTTN DAAM1 DNPH1 DYM EPS8 ETS2 FUBP3 FUT8 HNRNPD IFT122 INHBB JUNB MANBAL MIS18BP1 MRPS34 NBAS NPM1 OTUD5 PCF11 PNMA2 RAB22A RPP40 RPS15A RRM1 SARAF SFPQ SOD1 SREBF2 SRRM2 SS18L2 TFG TIMM44 TTC23 TTI2 UBE2N VCPIP1 VDAC3 VPS29

Column: 41598_2023_30892_MOESM3_ESM.xlsx-GSE5281-Unnamed_282
Caption: infection (Fig. 1a and Supplementary 1). Pathway Analysis of upregulated genes showed AGE-RAGE and p5**3**  Supplementary Information 3
Genes (40): AFF4 AP1S1 APRT CDKN2C CEP192 CLK2 COX5B DOLK EAF1 ECH1 ERMARD FAM76A GULP1 MKRN2 NARS1 NDUFAF7 NHLRC3 NKIRAS1 OXLD1 PPP1R8 PRKDC PSME3IP1 PTGES3 QTGAL RGS2 RNASEH1 SERPINI1 SGMS1 SGSM1 SLC52A3 SMC5 SRP19 TAF4B TAX1BP1 TJAP1 TMOD1 TNFAIP8 UBC USF2 ZSCAN30

Column: 41598_2023_30892_MOESM3_ESM.xlsx-GSE5281-Unnamed_283
Caption: infection (Fig. 1a and Supplementary 1). Pathway Analysis of upregulated genes showed AGE-RAGE and p5**3**  Supplementary Information 3
Genes (42): AHI1 ALG5 APPBP2 ARHGEF3 AURKAIP1 BMPER BRWD1 CEP63 CLTC COX14 DNAJC15 DUS2 EPOR FAM131A GFOD1 IFT46 KHK LDB1 LTO1 LUC7L NAMPT NAPG NARF NFXL1 NHLRC4 PARP14 PDIA3 PRUNE2 RAB11FIP3 RGS5 RPRD1B RPS21 SDF2 SEC23IP SMC3 TCF4 TMEM230 TPK1 UBE2Q1 UIMC1 WDR27 WDR62

Column: 41598_2023_30892_MOESM3_ESM.xlsx-GSE5281-Unnamed_284
Caption: infection (Fig. 1a and Supplementary 1). Pathway Analysis of upregulated genes showed AGE-RAGE and p5**3**  Supplementary Information 3
Genes (44): BCL10 CDK5RAP3 COX10 COX14 COX8A DIAPH1 DNAAF2 EBF1 EEF1D EGR1 ERCC5 FAM174A FAM32A GALE GART GCLM GLI4 HP1BP3 IL10RA INTS12 KCNS2 KIF5B KLHL24 MANBAL MVK NAA40 NPTN NUDCD3 PCNP PTK2 RAC1 RNF103-CHMP3 RNF130 RPA2 SEC31A SLC30A1 TP53 UBE2S UFC1 USO1 WBP1L WDR89 YTHDF2 ZSCAN32

Column: 41598_2023_30892_MOESM3_ESM.xlsx-GSE5281-Unnamed_285
Caption: infection (Fig. 1a and Supplementary 1). Pathway Analysis of upregulated genes showed AGE-RAGE and p5**3**  Supplementary Information 3
Genes (41): AIMP2 AP1S1 ARHGEF2 ARIH1 ATP1B1 BANF1 CABIN1 CAP1 CNPPD1 CRY2 DDX11 DDX17 DDX24 DLG4 DSTYK FAM32A FEN1 GNB2 GRAMD1A IMP4 KLHL7 MAP1LC3B MLH1 MORN1 MUC20 NDUFV1 NRCAM PCGF2 PPP1R2 PRKCZ RCC2 REST RGS5 RTP1 SH3BGRL TMEM231 TPK1 UBA1 UBE2F XBP1 ZCCHC2

Column: 41598_2023_30892_MOESM3_ESM.xlsx-GSE5281-Unnamed_286
Caption: infection (Fig. 1a and Supplementary 1). Pathway Analysis of upregulated genes showed AGE-RAGE and p5**3**  Supplementary Information 3
Genes (44): ABRAXAS2 BLOC1S6 CCDC88A CRY1 CYB561 DCTN4 EEF1E1 ELK4 GALK2 GATC GET4 GGNBP2 GSK3B KBTBD3 KHSRP MOCOS MRPS28 MTG1 MYO15B NAPA NGLY1 NUP155 PAICS PBRM1 PCM1 PHF14 PPFIA4 RND1 RPS15A SCRIB SLC30A6 SLC35E2B STK17B TAF4 THAP4 TMX4 TSPYL2 UBE2W UBXN1 VPS35 WDR26 XRCC6 ZC3H15 ZFP14

Column: 41598_2023_30892_MOESM3_ESM.xlsx-GSE5281-Unnamed_287
Caption: infection (Fig. 1a and Supplementary 1). Pathway Analysis of upregulated genes showed AGE-RAGE and p5**3**  Supplementary Information 3
Genes (41): ACOT9 AIMP1 AKAP10 BCL2L2-PABPN1 CARHSP1 CAST CHD6 CNOT10 COX20 DDX49 DHRS11 DIMT1 DYNC1I2 DYNC1LI2 ELP2 ERCC3 GPR146 HNRNPUL1 HSDL1 LSM14B MAML1 MAN1B1 MICOS10 MRPS27 NIBAN1 PABIR1 PEDS1-UBE2V1 PHF14 PNPLA3 PTMA RRBP1 RSL1D1 RTF2 SREBF1 STAG1 TIGD1 TNFAIP8 TTC7B UBE2I VPS11 ZBTB1

Column: 41598_2023_30892_MOESM3_ESM.xlsx-GSE5281-Unnamed_288
Caption: infection (Fig. 1a and Supplementary 1). Pathway Analysis of upregulated genes showed AGE-RAGE and p5**3**  Supplementary Information 3
Genes (42): AGPAT1 AHI1 AIMP2 AKAP11 ARID5B ATP8A2 CARM1 CAV2 CFDP1 CHMP4C CNST DDX41 ECPAS EXT1 GET4 GSK3B HIPK2 HNRNPU LAMC1 LMTK2 NAPB NDC1 NDUFAF7 NEK11 NFKBID NMD3 NUP214 NUP88 PBRM1 PHTF2 PPP1R11 PRKCSH PRPF31 RBM18 SELENOS SELPLG TMEM230 TUBB4B UBN2 WDR20 WSB2 ZNF585A

Column: 41598_2023_30892_MOESM3_ESM.xlsx-GSE5281-Unnamed_289
Caption: infection (Fig. 1a and Supplementary 1). Pathway Analysis of upregulated genes showed AGE-RAGE and p5**3**  Supplementary Information 3
Genes (43): AFF3 ARMC10 ATP5MC1 CALU DCAF8 DNAAF1 EEF1A1 ENC1 FHOD3 GFM2 KARS1 LAMC2 LIFR MANBAL MAP1S MRPS27 MRPS35 MTR NAMPT NASP OSTM1 PAIP2 PAPSS1 PEX16 PHF12 PRPF40A RAB3D RAP1GDS1 RBM25 RELL1 RNF4 RTN4IP1 SLC43A3 ST3GAL3 SUN2 TGOLN2 TRMT13 UTP18 WBP11 WIPF2 ZC3H10 ZNF33B ZNF398

Column: 41598_2023_30892_MOESM3_ESM.xlsx-GSE5281-Unnamed_290
Caption: infection (Fig. 1a and Supplementary 1). Pathway Analysis of upregulated genes showed AGE-RAGE and p5**3**  Supplementary Information 3
Genes (43): ADCK5 ANO6 CD86 CDC14A CDKN2D COX6B1 CUEDC2 CYTH2 DDX11 DERL3 DGUOK ELK1 ELMO1 FAU FDFT1 GIT2 IGSF9B LAMC1 MLX MRPS23 MRPS34 MSANTD3 NDUFAF7 PAK1IP1 PITPNC1 PPIH PPP1R2 RBM25 SHQ1 SLC2A8 SLC3A2 SUN1 TCF12 TDRD7 TMEM39A TNFAIP1 UBE2S UVSSA VGF VMA21 ZNF397 ZSCAN32 ZW10

Column: 41598_2023_30892_MOESM3_ESM.xlsx-GSE5281-Unnamed_291
Caption: infection (Fig. 1a and Supplementary 1). Pathway Analysis of upregulated genes showed AGE-RAGE and p5**3**  Supplementary Information 3
Genes (43): ADAR ATP6AP1 BBS9 CABIN1 CALR DDX10 DERL2 DHX37 DNAJC15 DYNC1LI2 EEF1A1 ERMP1 FAF2 FAM120AOS GATC GLS GRM1 HNRNPUL2 JKAMP MAN1A2 MEA1 MIDN MKRN1 MON2 MPHOSPH10 MRPS30 NDUFAF4 OXNAD1 PPID PRPF40A PSMB10 RAB40B SLC1A1 SLC4A2 TBC1D5 TERF2 TMEM237 TMEM260 TNFAIP8 WDR91 XRN2 ZFP36 ZNF395

Column: 41598_2023_30892_MOESM3_ESM.xlsx-GSE5281-Unnamed_292
Caption: infection (Fig. 1a and Supplementary 1). Pathway Analysis of upregulated genes showed AGE-RAGE and p5**3**  Supplementary Information 3
Genes (42): AARS1 ANKRD13D ANP32B ATP6V1A ATP6V1B2 CA2 CACYBP CAND1 COX5A DAAM1 DCAKD ELK4 EXOSC7 FYCO1 GTPBP8 H3C2 JADE2 NDUFAF5 PCYOX1L PLK4 PODXL2 PRDM4 PXN RNF168 SDF4 SEH1L SHPK SLCO2B1 SMAD6 SMC3 SRA1 TAGLN2 TMX2 TNFAIP1 TTC1 UBE2N UBE2T UBN1 UCHL3 WASHC5 YWHAQ ZNF385B

Column: 41598_2023_30892_MOESM3_ESM.xlsx-GSE5281-Unnamed_293
Caption: infection (Fig. 1a and Supplementary 1). Pathway Analysis of upregulated genes showed AGE-RAGE and p5**3**  Supplementary Information 3
Genes (43): ARMC8 ATP6AP2 BANP CACNA1D CD320 CELSR3 COMMD6 CTBP1 ELK3 ELP4 EPG5 HEMK2 HERPUD2 IDI1 IFT22 LDB1 LRRFIP2 MACROD1 MEX3C MKRN2 MYO9B NDUFAF3 NKIRAS1 NSA2 NUP214 NUP54 PABPN1 PCNP PPIH RXRA SHPK SIK2 SYAP1 TEP1 TFB2M TFG TGIF1 TIMM17B TRA2B UBE3A USE1 USP1 UVSSA

Column: 41598_2023_30892_MOESM3_ESM.xlsx-GSE5281-Unnamed_294
Caption: infection (Fig. 1a and Supplementary 1). Pathway Analysis of upregulated genes showed AGE-RAGE and p5**3**  Supplementary Information 3
Genes (43): APTX ARHGAP35 CACNA1C COQ2 CSRNP1 CYRIB DNAI4 ELK4 ELL2 ELP5 GALK2 L3MBTL3 LSG1 MAN1B1 MBNL1 MRTFA MYBL1 NCBP2 PEMT PLGRKT PLXNC1 PNMA1 POLG POLL PPIB PPIP5K1 PPP3R1 QSOX2 RBM33 RPL10A SEC61G SYN1 TGS1 TMEM205 UBE2N USPL1 WDFY1 YWHAB ZFX ZMIZ2 ZNF346 ZNF397 ZRANB3

Column: 41598_2023_30892_MOESM3_ESM.xlsx-GSE5281-Unnamed_295
Caption: infection (Fig. 1a and Supplementary 1). Pathway Analysis of upregulated genes showed AGE-RAGE and p5**3**  Supplementary Information 3
Genes (44): ACADSB AP1S2 ARIH2 BNIP1 BUD31 C2CD5 CNRIP1 CSPP1 CTSD CYCS DAAM1 DCTN4 DDX59 DEDD DROSHA ELP6 HMGN2 IL6R INTS7 KLHL18 KLHL9 LCLAT1 MGAT5 MRTFB MZF1 NARS1 NCOR1 NDRG1 NDUFB11 NDUFC2-KCTD14 ORMDL2 PPP1R11 PRDX5 QRSL1 RBM14 RHOA SKIC3 SREBF2 TCF3 UBE2M WDR74 ZBTB1 ZNF394 ZNF559-ZNF177

Column: 41598_2023_30892_MOESM3_ESM.xlsx-GSE5281-Unnamed_296
Caption: infection (Fig. 1a and Supplementary 1). Pathway Analysis of upregulated genes showed AGE-RAGE and p5**3**  Supplementary Information 3
Genes (40): AMOTL2 APRT ATF7IP CACNA1E CCT7 CDKN1C CDKN2C CHCHD5 CKAP2 COL27A1 CTSB ELOA ETV5 FOSB HUS1 LDHA MKKS MRTFA NAV1 NDUFC2-KCTD14 NLK NOL11 PAK1IP1 PHTF2 PIP4K2A PPFIA2 PPIA PPP1CB PRKCSH PSMB10 PTK2B RELCH SDF2 SEC23IP SEH1L SYN1 TSG101 UBE2M USPL1 VPS28

Column: 41598_2023_30892_MOESM3_ESM.xlsx-GSE5281-Unnamed_297
Caption: infection (Fig. 1a and Supplementary 1). Pathway Analysis of upregulated genes showed AGE-RAGE and p5**3**  Supplementary Information 3
Genes (44): AP1S1 BBS4 BLOC1S1 CCDC90B CCND1 CCT6A CFL1 CLN3 DCAKD DDX52 DHX29 DNAJC27 DUS2 FUT8 GPCPD1 IPO7 JAGN1 LUC7L MRPS12 OXLD1 PARK7 PCNT PGGT1B PLA2G4A PNPLA4 PRKDC PSMD14 RBM39 RHOB SETD5 SLC44A1 SNX1 TIMM8A TMEM150A TNFAIP1 TNFAIP3 TNFAIP8 TPRA1 USP4 VCP WDR75 YTHDF2 YWHAB ZSCAN29

Column: 41598_2023_30892_MOESM3_ESM.xlsx-GSE5281-Unnamed_298
Caption: infection (Fig. 1a and Supplementary 1). Pathway Analysis of upregulated genes showed AGE-RAGE and p5**3**  Supplementary Information 3
Genes (43): AGGF1 ANAPC13 AP2A1 ARMC8 BANF1 CCDC158 CHD9 DENND10 ELOB FDFT1 FOXD1 G2E3 GABPA IL10RB JUNB LUC7L MAP3K2 MKNK1 MRPS17 NAV1 NAV2 NDUFC2-KCTD14 NOLC1 NUP160 PCBP1 PEX2 PPP1CB PSMD13 RALGAPA2 RAP2A RER1 RPS28 RTN4 SENP2 SSRP1 TRIAP1 TTC13 TTI2 USE1 WDR47 ZMAT4 ZMYND19 ZNF596

Column: 41598_2023_30892_MOESM3_ESM.xlsx-GSE5281-Unnamed_299
Caption: infection (Fig. 1a and Supplementary 1). Pathway Analysis of upregulated genes showed AGE-RAGE and p5**3**  Supplementary Information 3
Genes (43): ADAR ARFGEF2 BRCA1 BTG1 CAMTA1 CAT CDC123 CDK17 FAHD1 FAM20B FUBP1 FUT8 GANC GLRX2 GNS HMCES HOMER3 HSPB8 IER2 IPO7 KIF9 KLHL12 LAMC1 LMBRD2 LRPAP1 MASTL NPM1 PAK1IP1 PAPOLA PCBP2 PCGF2 PCNT PEX2 PNKD PUS3 RAD1 RSPRY1 SLC30A5 TMEM123 TPM1 USPL1 VMA22 YWHAZ

Column: 41598_2023_30892_MOESM3_ESM.xlsx-GSE5281-Unnamed_300
Caption: infection (Fig. 1a and Supplementary 1). Pathway Analysis of upregulated genes showed AGE-RAGE and p5**3**  Supplementary Information 3
Genes (42): AATF ABHD17B ACAD9 ARMC1 ASIC2 CAP1 CARTPT CRY2 DDX42 FAF1 GAMT GPCPD1 GRK6 GSDMD GSR HIBADH HMCES IER3 MITF MMUT NDUFAF5 NDUFS7 NEK11 NEU1 PJA2 PLS1 PRDX2 PTMA PUS1 RAB2A RNASEH1 RPF2 RPL10 SEC23IP SEH1L SETD3 TIMM8A TNFAIP1 UFC1 USE1 WARS2 ZNF585A

Column: 41598_2023_30892_MOESM3_ESM.xlsx-GSE5281-Unnamed_301
Caption: infection (Fig. 1a and Supplementary 1). Pathway Analysis of upregulated genes showed AGE-RAGE and p5**3**  Supplementary Information 3
Genes (43): ACOT9 AKR1A1 ARHGEF2 ATAD3A ATP6V0C BLOC1S6 CARS1 CCDC126 CFL1 CRY1 DPY30 ERCC1 ETV6 FAHD1 FRMD4A GIT2 IL13RA1 IQCH IRF2BP2 LSS LYL1 MLEC MRPS27 MYSM1 N4BP2L2 NDRG1 NDUFS3 NOL11 OLA1 PDXDC1 PHF20 POLE4 PRKCI RHPN1 RUNDC3A SGMS1 STK17A TBP THNSL1 TUBB4B WDR81 YWHAZ ZC3H13

Column: 41598_2023_30892_MOESM3_ESM.xlsx-GSE5281-Unnamed_302
Caption: infection (Fig. 1a and Supplementary 1). Pathway Analysis of upregulated genes showed AGE-RAGE and p5**3**  Supplementary Information 3
Genes (42): ACOT8 ANAPC16 ASB6 ATP6V0A1 BRINP3 CAMTA1 CCNA2 CCNB1 CD44 COMMD3 DAAM1 DNASE2 HIPK1 IFT52 INTS9 KLHDC10 LEMD3 MAP2K1 MON2 NAA38 NR1D2 NUDCD3 NUP210 OTUD5 PAK1IP1 PJA2 POU3F2 PRDX4 PTMA RALB RPP25L SF3B6 SFPQ SMG9 STK17B TGIF2 THOC2 TNFAIP3 TTC31 U2SURP USP8 WASL

Column: 41598_2023_30892_MOESM3_ESM.xlsx-GSE5281-Unnamed_303
Caption: infection (Fig. 1a and Supplementary 1). Pathway Analysis of upregulated genes showed AGE-RAGE and p5**3**  Supplementary Information 3
Genes (42): ACTR1A AGTRAP ASH2L CACYBP CCDC124 CCNA1 CLCN6 CTBP1 CTSA DBI DCTD DNAAF2 ELL2 EPN1 FCHSD2 GRIP2 HAGH HDGF IFT46 IRAK4 MAP2K1 MAP2K2 MAP3K1 MARK3 NRBP1 POLE3 PRAG1 RBM42 RIC8B RNASEH1 RNF7 SCAF4 SMAD3 SPAG16 SRP19 TBP TEX2 TFB1M TIMM9 WDR82 WSB1 YARS1

Column: 41598_2023_30892_MOESM3_ESM.xlsx-GSE5281-Unnamed_304
Caption: infection (Fig. 1a and Supplementary 1). Pathway Analysis of upregulated genes showed AGE-RAGE and p5**3**  Supplementary Information 3
Genes (43): ABHD17B AGPAT1 AHCTF1 ATP5MC2 AUNIP BLOC1S1 CDK13 DCTN2 DHDDS DTYMK ERCC8 GARIN4 GRK4 HNRNPUL1 ILF3 KLHL25 MAP1LC3A MAP1S MAP2K2 MKLN1 MRPS2 MRPS33 NARF NAT10 NUP133 NUP155 OXLD1 PEX19 PYGO2 R3HDM1 RASA1 RBM23 REV1 RPL11 SPIDR TFB2M TRAP1 USP4 VCAN WDR45 YAE1 ZNF391 ZSCAN26

Column: 41598_2023_30892_MOESM3_ESM.xlsx-GSE5281-Unnamed_305
Caption: infection (Fig. 1a and Supplementary 1). Pathway Analysis of upregulated genes showed AGE-RAGE and p5**3**  Supplementary Information 3
Genes (44): AATF ACTR1B ARV1 ATP6AP2 ATPSCKMT CAB39 CACYBP COX11 COX7B DDX25 DENND1B DNAAF1 ELF2 ESYT1 FKBPL GANC IPMK LYST MCMBP MRPS34 NME1 PPOX RBKS RBM45 RER1 SELENOS SETBP1 SMAD1 SMURF2 SREK1 STIM1 SYS1 TAF8 TIMM10 TMEM229B TTC1 UBE2B VPS25 VPS29 XBP1 XPA YBX3 YWHAZ ZNF91

Column: 41598_2023_30892_MOESM3_ESM.xlsx-GSE5281-Unnamed_306
Caption: infection (Fig. 1a and Supplementary 1). Pathway Analysis of upregulated genes showed AGE-RAGE and p5**3**  Supplementary Information 3
Genes (44): ACTA2 ADD1 ADNP ALS2 CBX3 COMMD4 COX10 CSTF2T DDX20 DOK5 DPAGT1 EPN1 FASTKD2 FZD5 GLA GTF3A IDH1 KIF1B KIN MYO9B NUP205 PRKCE RALA RELA RND1 RRP1 SETD5 SLC20A1 SMG5 SYNCRIP SYPL1 TBC1D5 TBL1XR1 TMEM216 UBE2C UBXN2B USP4 VKORC1L1 VPS25 WDR24 WDR62 XRCC6 ZNF174 ZNRD2

Column: 41598_2023_30892_MOESM3_ESM.xlsx-GSE5281-Unnamed_307
Caption: infection (Fig. 1a and Supplementary 1). Pathway Analysis of upregulated genes showed AGE-RAGE and p5**3**  Supplementary Information 3
Genes (41): ALS2 APRT ARPC5L ATG10 BCL10 CDC42SE1 CIC CSF1 CSGALNACT2 DOT1L DTWD1 EEF1A2 HMGA2 IFT46 KIF1B LMAN2 MAML1 MATR3 MRPS14 NFX1 NUDCD3 NUP50 OTUD3 PCNP PEX7 PPDPF PRDM4 PRKDC RAC1 RDX RTF2 SCARB2 SELENOW SNRPB STIM2 STOML2 TBCD THOC2 TMEM230 WDR47 YARS1

Column: 41598_2023_30892_MOESM3_ESM.xlsx-GSE5281-Unnamed_308
Caption: infection (Fig. 1a and Supplementary 1). Pathway Analysis of upregulated genes showed AGE-RAGE and p5**3**  Supplementary Information 3
Genes (44): ANAPC11 ANKS6 ARIH1 CAB39L CAND1 CASP8 CAT CBL CCDC186 CYTH2 EEF1D ELF1 FKBP2 GGH GPATCH3 GPATCH4 HNRNPU IMMP2L IPMK KAT6A LEMD3 LRPAP1 MVK ORMDL2 OTUD5 PEX14 PPIA PPP2CA RALA RAP2A RCC2 REV1 RPL18 SETD2 SKIC8 SPTAN1 TACO1 TAX1BP1 TDRD7 TM7SF3 UBE2S UBL7 UPF3B VTA1

Column: 41598_2023_30892_MOESM3_ESM.xlsx-GSE5281-Unnamed_309
Caption: infection (Fig. 1a and Supplementary 1). Pathway Analysis of upregulated genes showed AGE-RAGE and p5**3**  Supplementary Information 3
Genes (43): ANKMY2 ARV1 BLVRB BTG1 CAND1 CRY2 CTBP1 DAPL1 DEPDC7 ENO1 FAM149B1 FAM168A FAM216A GDI2 GPATCH4 HELZ HOOK1 HUS1 INSIG1 KLHL20 LDHA MIDN MRTFB MTDH MTHFR OXLD1 POGLUT2 RAF1 RALGPS1 RPS6KL1 SDF2 SEC23IP SF3A3 SFSWAP SMAD6 SMC3 SS18L2 STRAP TM2D2 TMED10 TMEM260 TNIK USP2

Column: 41598_2023_30892_MOESM3_ESM.xlsx-GSE5281-Unnamed_310
Caption: infection (Fig. 1a and Supplementary 1). Pathway Analysis of upregulated genes showed AGE-RAGE and p5**3**  Supplementary Information 3
Genes (43): AP4B1 AP4E1 ARHGAP26 ARMC8 ASAP1 BLOC1S6 BTF3L4 CANX CHD1L CSTF2T DCAF4 DHX15 ELK1 EPRS1 ERG FAM32A FHOD1 GNB2 GORASP2 ING1 MKKS MNT NDEL1 NPEPPS ORC5 ORMDL1 PABPN1 PARP3 PDXP POM121C PRDX5 RIT1 RMDN3 RNF4 RNF7 RTN2 STAM TMEM208 UBE3B UBR4 UEVLD WDR37 YTHDF2

Column: 41598_2023_30892_MOESM3_ESM.xlsx-GSE5281-Unnamed_311
Caption: infection (Fig. 1a and Supplementary 1). Pathway Analysis of upregulated genes showed AGE-RAGE and p5**3**  Supplementary Information 3
Genes (41): AGPAT1 AGPAT3 AKAP11 ATG14 ATP1A1 BRF2 CD46 CNTN1 COX8A CUX1 CYTH2 DMAC1 ERICH1 GLS HYCC2 IZUMO4 JAGN1 MAT2B MORF4L1 MPC1 NASP NIPSNAP2 NOTCH2 NR1D1 NR4A2 NUP85 PEX6 PRDX4 REV3L RPF2 RRM1 SGSM2 SLU7 SMC3 SMG5 TACO1 TBC1D19 TDRD3 TMEM205 TTC1 UBR7

Column: 41598_2023_30892_MOESM3_ESM.xlsx-GSE5281-Unnamed_312
Caption: infection (Fig. 1a and Supplementary 1). Pathway Analysis of upregulated genes showed AGE-RAGE and p5**3**  Supplementary Information 3
Genes (43): ADD3 AGK ATG12 BLOC1S2 COPZ1 DCAF7 DROSHA DTYMK DVL2 EFNA1 GALK2 GNAO1 GNG3 HMCES HMGCR JADE1 MICU1 MMD MRPS28 MYO9B NAV1 NDUFAB1 NDUFS4 NOTCH1 NXPH2 OXCT1 PA2G4 PARP14 PHF14 PPP4C PYGO2 RO60 SCAND1 SDF4 STMN1 TRA2B TRIM8 TTC13 TTF1 UBR5 WDR89 ZFP36L2 ZMYM3

Column: 41598_2023_30892_MOESM3_ESM.xlsx-GSE5281-Unnamed_313
Caption: infection (Fig. 1a and Supplementary 1). Pathway Analysis of upregulated genes showed AGE-RAGE and p5**3**  Supplementary Information 3
Genes (43): ADAT2 ARHGAP31 BCAM CARF CDK20 COQ4 CRYZ DCPS DSTYK ELL3 EXOC4 FAM120A FECH FKBP5 GADD45G GLS HASPIN IFT27 MAP2K7 MCL1 MPC2 MRPS35 NDUFS2 PEX13 PHB2 PLK4 PRDX1 PTK2B PTMA QSOX2 RAD1 RBM28 SEL1L SENP2 SMUG1 SREBF1 TFE3 TIMM50 TMEM203 TMEM205 TOB2 VPS11 WBP1L

Column: 41598_2023_30892_MOESM3_ESM.xlsx-GSE5281-Unnamed_314
Caption: infection (Fig. 1a and Supplementary 1). Pathway Analysis of upregulated genes showed AGE-RAGE and p5**3**  Supplementary Information 3
Genes (43): ABHD2 AP1S2 APTX ARHGAP31 BTF3 CACNA1D CCT5 CFL1 CNST CYCS CYTH2 DCTN5 DDX49 DERL1 EMG1 EXT2 FAHD1 FKBP2 GLS GNAL HMOX2 MINK1 MIOS NAPA NARS1 NUP88 OSBPL8 PDLIM3 PDLIM5 PLIN3 PNKD POC1A REV3L RTN4IP1 THAP10 TOB1 TRA2B UBE3B UTP14A WDR11 WDR81 ZHX2 ZNF785

Column: 41598_2023_30892_MOESM3_ESM.xlsx-GSE5281-Unnamed_315
Caption: infection (Fig. 1a and Supplementary 1). Pathway Analysis of upregulated genes showed AGE-RAGE and p5**3**  Supplementary Information 3
Genes (41): ANXA5 BNIP2 BRMS1L CACNA1E CAPN7 CARS1 CCT2 COA1 COX5B DLG1 DLG2 ERP44 FAM149B1 FANCI FOXD1 GIT2 HEATR1 HNRNPL HS3ST5 INSIG1 MCPH1 NAA40 NANS NDFIP2 NUDT9 PARD3 RAB40B RALB RHOG RRP9 SLC39A8 ST3GAL3 STAG2 SUOX TCF3 TGS1 TRDMT1 VPS35 ZMAT3 ZNF81 ZSCAN30

Column: 41598_2023_30892_MOESM3_ESM.xlsx-GSE5281-Unnamed_316
Caption: infection (Fig. 1a and Supplementary 1). Pathway Analysis of upregulated genes showed AGE-RAGE and p5**3**  Supplementary Information 3
Genes (44): ACAD9 AK2 CAND1 CCSER2 CLCC1 CNST COX5A CREB3L2 DCTN4 DCTN6 DDX46 DIAPH2 DIP2B DNAL4 DROSHA FANCC FGF12 GALNT6 GART GNA12 HNRNPM ICMT LRRC37A3 MAP1B MAPK1 MCHR1 MRPS25 NAPG NARF NDFIP1 NDUFC2-KCTD14 NDUFV2 OSBPL8 PBRM1 RAD1 RBM41 RGS1 RPL36A-HNRNPH2 RSPH1 RSRC2 SYP TOGARAM2 TUBB2A UBR4

Column: 41598_2023_30892_MOESM3_ESM.xlsx-GSE5281-Unnamed_317
Caption: infection (Fig. 1a and Supplementary 1). Pathway Analysis of upregulated genes showed AGE-RAGE and p5**3**  Supplementary Information 3
Genes (43): AMN1 APPBP2 BTF3 CAMK2D CAMKK1 CFAP36 COA3 DNAAF10 ERCC8 EXOC1 EYA2 FANCF FGFR2 GALM GGT1 HEATR5A HES1 HMGB1 HMGN2 HMGN4 ID3 ITFG1 JUND KLHDC4 MINDY1 MRPS27 NUP188 PARP2 PIP4K2C PPP5C PRKD2 RAB11B RBM27 RHOBTB3 SELENOI SLC3A2 SRP19 TMEM203 TMEM208 TMEM242 UBR3 ZFR ZSCAN32

Column: 41598_2023_30892_MOESM3_ESM.xlsx-GSE5281-Unnamed_318
Caption: infection (Fig. 1a and Supplementary 1). Pathway Analysis of upregulated genes showed AGE-RAGE and p5**3**  Supplementary Information 3
Genes (42): ADAM10 ADPRM AGPAT1 AMOTL2 ANKRD13A BNIP2 BPNT1 BRINP2 CAPZA1 CCK COPS6 DDX41 EXOSC4 EXOSC5 FBN1 GLA GSK3B HNRNPK ITPR1 LNX1 MAPK6 MINK1 MPV17 MVK NAMPT NCOA4 NR1D1 NUP155 OSBPL3 PABPN1 R3HDM1 RPS21 RTTN SBF2 SETD1B TACO1 TPR UBXN2B USO1 VMA22 WDR55 ZDHHC14

Column: 41598_2023_30892_MOESM3_ESM.xlsx-GSE5281-Unnamed_319
Caption: infection (Fig. 1a and Supplementary 1). Pathway Analysis of upregulated genes showed AGE-RAGE and p5**3**  Supplementary Information 3
Genes (44): ACVR2A AP1S2 ARHGEF1 CACYBP CCDC174 CHP1 CHPT1 CSRNP1 DNAJB14 DOCK3 EARS2 ERMP1 EXOC5 FANCC HNRNPD IL6R MCL1 MNT MRPS25 NPHP3 PHC3 PHF21A PHTF2 PON2 PRPF40A PTK2B RBM39 RHBDD3 RNF4 S100PBP SELENOI SETD4 SHOC2 SLC7A6OS TCF3 TLE4 TMEM205 TRIP12 TTC27 UBXN2A VPS28 VPS29 VPS35 YARS2

Column: 41598_2023_30892_MOESM3_ESM.xlsx-GSE5281-Unnamed_320
Caption: infection (Fig. 1a and Supplementary 1). Pathway Analysis of upregulated genes showed AGE-RAGE and p5**3**  Supplementary Information 3
Genes (43): ACAD9 AGPAT4 ALYREF ASAH1 ATP1A2 CELSR3 CNPPD1 CRELD1 EHD1 FAHD1 FANCI HNRNPC HSF2 KLC2 LUC7L MEGF10 METTL6 MICOS10 MRPS7 NBN NXPH1 P4HA1 PDGFRB PNKD PRR7 PTX3 RAB2A RPL32 RPP14 RPP30 SDHB SETD5 SLC35E2B SREBF2 SYNJ2 TARDBP TES TRA2B TRAM1 UPF3B VPS18 WARS2 ZSCAN29
